Paper: PMC11651742
Source: Rummagene, which extracts columns of genes from supplementary tables. Genes are given as human symbols even where the study used another organism, and not in the table's order.

Column: tcr-13-11-5971.nxml-Table_2-Closest_gene
Genes (15): BHLHE41, CDKN2B, CYP19A1, EVI2A, GNL2, HEY2, KLF5, MYC, PAPOLG, SH2B3, SNX11, SOX4, SRP14, TBX3, WT1

Column: tcr-13-11-5971.nxml-Table_2-L2G
Genes (9): BCL11A, CYP19A1, DMRTA1, HEY2, SH2B3, SOX4, SSPN, TBX3, WT1

Column: tcr-13-11-5971.nxml-Table_4-Genes
Genes (27): ADSS1, ATF7IP2, BPTF, C1orf74, CBX1, COPZ2, EEFSEC, EIF2AK4, EIF3C, EIF3CL, EVI2A, EVI2B, HECTD4, NAV3, NCOA7, NF1, NFE2L1, NOL11, NPIPB6, NUPR1, PRR15L, RUVBL1, SEC61A1, SNX11, TEFM, TENT5C, TIPE3

Column: tcr-13-11-5971-supplementary.pdf-1-Gene
Genes (17): ATF7IP2, C17orf67, CBX1, CNOT9, COPZ2, EEFSEC, EIF2AK4, EIF3C, EIF3CL, HECTD4, NFE2L1, NUPR1, S100B, SIVA1, SNX11, TEFM, TIPARP

Column: tcr-13-11-5971-supplementary.pdf-2-Gene
Genes (13): ABCC5, ADSS1, ATF7IP2, BPTF, EEFSEC, EIF2AK4, EIF3C, HINT3, SH2B1, SIVA1, SNX11, TENT5C, UQCC1

Column: tcr-13-11-5971-supplementary.pdf-3-Gene
Genes (12): ADSS1, AKT1, COPZ2, EIF2AK4, EIF3C, EVI2A, NAV3, NUPR1, PDLIM1, SEC61A1, SNX11, ZBTB42
